Paper: PMC11352380
Source: Rummagene, which extracts columns of genes from supplementary tables. Genes are given as human symbols even where the study used another organism, and not in the table's order.

Column: cimb-46-00464.nxml-Table_2-Genes
Genes (18): ADCY3 ADCY6 ADCY8 ADCY9 CREB3L1 CREB3L2 CREB5 CYP11A1 EDN3 GAPDH HSD11B2 HSD3B1 LHCGR MIER1 NFATC1 PGR PRKACB STAR
